Source: Rummagene, which extracts columns of genes from supplementary tables. Genes are given as human symbols even where the study used another organism, and not in the table's order.

Genes (265): CAVIN2, TSLP, NAV2, ATP2B4, SERPINB2, GDNF, PXYLP1, SMAD6, PHLDA1, TIMP1, GZMM, ASPRV1, CNN1, CASP14, CCN1, EME1, CTSW, PLAUR, MFAP3L, SLC13A5, PCP4L1, ELOVL7, EGR4, GJB4, PPBP, POLR3G, PFAS, AHRR, ESPL1, HMGA2, GJB3, SFN, CRLF1, UNC5B, WNT11, IL19, INKA2, SBSN, CXCL5, SYT14, CCN2, FGFR3, ANGPTL2, RET, DYRK3, MYBL2, COLEC10, PRG4, MYH3, SMAD9, THSD4, ERRFI1, DUSP14, CDH6, TNN, KCNF1, RTN4RL1, LURAP1L, HEY1, HHIP, GIMAP4, GDF15, SLC4A8, IL1B, INHBB, EVA1A, FAM181B, MYBL1, DLX2, LRP2, SLC6A17, PEG10, HOXC13, NTF3, GRIN3A, AUNIP, ALDH1A3, MAFF, POLQ, TRIM36, COCH, FMN2, RBM38, STEAP1, NOTUM, ABHD15, CRIM1, LEF1, RGS4, ATOH8, BMPR1B, HBEGF, RIPK2, SLCO2A1, PANX3, SERPINE1, IER3, ADRB3, DUSP1, GTSE1, TIMP3, CHRNA1, CD79B, EOMES, SLC9A2, IL22, LGR6, PIDD1, MYO18B, AURKA, TNFRSF11B, CD79A, ABLIM3, NGF, HMGA1, ENPP1, SLCO4A1, JUNB, GREM2, CTNND2, KIF18B, CD44, SLC6A15, PRR11, CAV1, NDST3, PLXNC1, SULT4A1, RGS16, KCNK10, RASGRP3, PCDH20, COBLL1, NOG, OLR1, FIBCD1, HEY2, SLCO5A1, CHST1, IL11, SACS, RAB39B, DNMT3L, DUSP2, NQO1, IKZF2, RRM2, RND1, PKP1, PTGS2, ANO1, LRRC4C, VGF, UBE2C, TNK2, SMAD7, PRR9, PTPRN, PPP1R16B, TCF7, CIT, DLK2, IL20RA, PCOLCE2, DIAPH3, SEMA4F, NDC1, CNGB1, ADGRG1, PTX3, ORC1, TUBA8, SSTR2, E2F7, PARM1, ADAT1, FOSL1, PLA2G4F, ESD, PRC1, WNT2, KCNH1, RASSF6, KCNK12, GABRG3, WNT4, CEP55, CYP26B1, ARHGAP11A, TMTC2, CDSN, CLSPN, AREG, DYNAP, CHN1, NRCAM, LEPR, CXCL2, MZB1, HERC3, GLI1, OLFM2, LAMC3, SP7, ANKK1, LHFPL4, RCC1, RBFOX1, GJA4, INHBA, RGS17, S100A3, MUC13, CDC20, ASIC3, DUSP8, CFAP69, SYT13, GRIK3, CCBE1, RAPH1, LRATD1, RASL11A, FGD3, CDH22, CYP1A1, BAALC, ROBO3, CD19, MICALL1, FOXM1, MYOCD, CD2, POP1, ONECUT2, CXCR6, EFNA3, DDIAS, SOX7, CENPF, ACSBG1, KCNS3, FILIP1L, CCNF, KCNG1, FABP7, PTCH1, SHANK2, CXCL1, LAMB3, PNMA2, STC1, EREG, RARRES1, AVIL, ITGB6, ANLN, GRPR, DNER, PRSS22, SELP, NRIP3, IL33R, DUSP9, IL31RA
Column: ART-75-2148-s005.xlsx-Venn_Diagram_Lists-Unnamed_50

Genes (6): SMPD3, DRAXIN, NPNT, ALPL, EDN1, CHST8
Column: ART-75-2148-s005.xlsx-Venn_Diagram_Lists-Unnamed_52

Genes (59): DLK1, ANGPTL4, NRTN, KLHL29, EMB, RTN2, ATP1B2, HP, RAMP2, CFB, HOXD8, AVPR1A, LRRN3, DCHS2, PROKR1, LVRN, EDNRB, DEPTOR, FAM167A, SLC47A1, LHX8, HOXD9, ACTN3, ELN, ZFP14, LGI4, CLEC3B, SFRP4, TSPAN7, RAMP1, GAS1, IBSP, MYH1, PPARG, EPAS1, RERG, CEBPA, FZD4, SNCAIP, COMP, BDH2, PLVAP, MAOB, NRXN1, PDE11A, APOC1, VEGFD, CDH13, MYH8, TRPM3, PPP1R3C, BGLAP, EFCAB7, SNTG2, TSPAN32, ARHGAP20, PTGDS, HOXA2, MGST1
Column: ART-75-2148-s005.xlsx-Venn_Diagram_Lists-Unnamed_54

Genes (98): SUSD2, ADHFE1, PENK, TRIL, LRRN4CL, SLFN5, TMEM86A, DPYD, C1QTNF7, BMF, AGTR2, COL14A1, SYNM, CLEC14A, SLC35F1, ADH1A, GASK1A, RSPO2, CLDN1, GALNT9, MEOX2, RSPO3, EMID1, ENTPD2, RALYL, EGFL6, PRLR, IGFBP3, PTN, ACE, FAM43A, SCG2, LGI2, ROBO2, RAPSN, PTGER3, PPARGC1A, SELENOP, G0S2, C3, GRIK1, HMGCS2, SCARA5, PCDHB9, C4B, BEND5, PTGDR, ANGPTL1, RBPJL, ADAMTS15, NREP, WNT16, LBP, FXYD1, AGT, PI15, KCNE4, NTRK2, LDB2, SELENBP1, SLC7A2, LPL, MATN4, TMEM178A, ART3, ENPEP, OSR2, CALN1, TSPAN8, GPX3, IGFALS, CLU, KCNT1, COL28A1, SHISA3, AMIGO2, PODXL2, RARRES2, CHRDL1, APOE, TMEM252, OTOR, VSTM2A, SFRP1, ENTPD3, ABCC9, CTNNA2, NRGN, SERPING1, STEAP4, DPT, PDZRN4, TEK, CHODL, HLF, COL26A1, TMEM44, SFRP2
Column: ART-75-2148-s005.xlsx-Venn_Diagram_Lists-Unnamed_56

Genes (646): EPM2A, NCAM2, SERPIND1, PPP1R3B, HSF4, CDK15, SLC6A2, SPRN, CD93, IRF7, CDH8, TM7SF2, TLR7, AOC3, OLFML1, REPS2, CRISPLD1, VSNL1, P2RX5, TMEM191C, ALDH1L1, FABP3, ASPA, SHISA2, MDK, YPEL2, KLHL13, LHFPL1, GAS6, PLAC1, PROM1, OGN, MAFB, APOL6, THBS2, AGRN, ADAM23, KCNK13, PCBD1, RBP1, WFDC1, CSAD, GAL3ST1, CPN2, XAF1, ANGPT1, IZUMO4, FBXO36, PYCARD, STARD4, TRIM63, TENM4, OLFM3, KCNB1, IFIH1, DDO, SLC16A4, ADAR, MANSC1, AASS, MACROD1, NFE2, CPB1, MISP, GPR88, CHRD, ITGB3, KLF15, SSC5D, PCED1B, ADAMTS16, GBP3, C1QB, CCDC3, LMCD1, PVALB, PRSS35, MEGF6, ITM2B, SLC11A1, CMPK2, THSD7B, CD180, REC8, TMEM204, ENPP5, ITGA10, RETREG1, SLC25A35, CNTNAP2, ATP6V0D2, ERAP1, CRABP2, NMI, CILP, FREM1, MGP, THRSP, BMP4, DIPK1C, CNGB3, SMARCA1, ZBP1, GGT5, ACOT1, KANK4, P2RY12, TRIM21, MIA, MXRA8, KNG1, IRX1, EEPD1, CLEC11A, NOX4, ECSCR, GBGT1, FKBP7, BACE2, PLPPR3, TNFSF10, BNIP3, CHADL, ITGB4, IL17RD, FCGR2B, EFNB3, FMO5, RSAD2, COL15A1, PLEKHA6, PLS1, HFE, CALHM6, SLC25A23, CBLN2, CP, ITGA2, CD163, GPR34, EPHA5, CYB561, ADGRL3, FGF14, MPEG1, HID1, CCDC85A, GSTT1, FBN2, KCNJ8, PTCHD1, MSMO1, SLC26A7, PER3, IP6K3, TMIGD3, CLEC4E, DHX58, FCGRT, PAMR1, SCUBE2, CD33, PIWIL4, CALML4, TACR1, PGAM2, MYO5C, EXOC3L2, LIX1, MYO1E, PCDHB7, HTRA1, PLEKHA4, SEMA5A, CD34, ACCS, MMP9, NLRC5, CPXM1, COXFA4L2, BTK, SIGLEC1, ATP12A, PLA2G5, MOCOS, NAPRT, SMPDL3B, ALDH1A1, CMBL, STAT2, LMTK1, ATP8A1, PTPRB, NID2, SPARCL1, ANO4, PCDHB8, GAS7, ADAMTS2, EDAR, PLB1, ABI3BP, OLFML3, MMP3, PIK3AP1, UBE2L6, RTP4, NCALD, FBXL22, MTUS1, PDGFRL, AOAH, CAMK1G, SLAMF9, MLKL, BMP15, PLSCR4, AQP1, YPEL3, FUCA2, HMCN1, MX1, GRN, APPL2, IFITM1, TLCD4, AGMO, UTP14C, SERPINB9, SLC40A1, TRIM29, SLC1A3, CIART, COL3A1, GRM7, PLXDC1, SPHK1, PLSCR2, PAQR6, ABCC6, RAPGEF5, MLANA, CCL8, SLC5A7, XPNPEP2, LMO4, FMO1, CYS1, RNF144A, SAMD9L, CREBRF, GBP7, TINAG, BSN, CARTPT, SEMA3B, ADAMTS18, RAD51AP2, CD84, CASP12, ADGRE1, C1QTNF4, TFR2, ACOD1, TBXAS1, PLIN4, SORL1, GLT8D2, CDHR3, CYBB, RASSF4, PDP1, P2RX6, NAMPT, SGSM2, DMPK, POSTN, INSIG1, COL9A3, HCFC1R1, CREB3L3, GRIN1, TPMT, EIF2AK2, RNF112, MS4A7, KISS1R, CHRM2, PHYH, COL9A2, CTSF, MST1R, YPEL1, TEX12, IFIT2, CADPS2, GFRA2, FGFR4, CHN2, ALOX5, HOGA1, GPR84, TRIM5, SYNGR4, GABRA1, STAB1, FGF1, RNASEL, CTSO, PODN, PLD5, CYB5R2, DCST2, NRBP2, PARP9, MME, GALNT15, LNX1, GDF10, CX3CR1, B2M, FNDC1, IFIT3, CHRNA7, CDKN1C, ZC3HAV1, RAB3IL1, FXYD6, FHOD3, HOPX, CLDN2, RIN2, GPHA2, CD38, FRMPD1, AGTR1, PDLIM3, PARP10, SMIM1, MYLIP, ITIH5, PCDHGA6, HVCN1, C2, FAM180A, ARFGEF3, CHL1, TLR2, TNMD, TRIM25, OASL, IRGM, HPGD, OAS3, SEPTIN4, LY6E, TTC22, CCR5, PALMD, IFITM10, FGF21, TOX, DDX60, GULP1, LGR5, RASL11B, GALR2, DNAH1, CLEC1A, SMOC2, TAPBP, HR, ACKR4, MEST, SCML4, OAS2, APOBEC1, PHYHIP, DNM3, HPGDS, FABP5, DLG2, DCLK3, CRABP1, AQP2, CILP2, ACP5, COLQ, TREM2, ECM2, IL18BP, LGALS3BP, NAGA, HSD11B1, CAMK2A, ASPN, GBP6, WFIKKN2, PMP22, UCMA, PSMB10, COL8A2, MMP13, COL1A2, SLC16A14, LGI3, OOEP, NFASC, IFI35, WDR27, DMP1, XKR4, CXCL12, DCN, GPM6B, SP110, CST3, GSC, MUSK, C1QTNF1, ABAT, GPRC5C, PCDHB5, HTRA3, IGF1, ENPP2, PYROXD2, ENTPD1, C1QTNF3, ACSS3, LPIN1, IGFBP4, SPATS2L, SLC9A9, TULP1, TCP11L2, COL11A1, CNTN3, FDFT1, TMEM106A, RASGRF1, PCSK9, C3AR1, RXRG, WFDC12, DPP7, ITGA8, CD200, NPAS2, EVPL, OPLAH, PHACTR1, GSTT2, ALDH3B1, VWA3B, BHLHE41, GUCA1A, BFSP1, CTSK, KIF9, DBP, PDE7B, ARSG, ISG20, MRC1, SPOCK2, TIPE3, KCNG4, PIK3CG, CD68, HACL1, APOF, ALDOC, SLC2A4, SCRN1, MYH15, CERKL, TCEA3, SHANK1, LGALS9, CXCL10, GPRASP2, C1QC, IL18, ADAMTS17, CCDC42, KCNS1, HK3, GPR146, MFAP2, SBSPON, WFDC2, A4GALT, NELL1, HERC6, CAPN6, UBA7, SPON1, CLXN, PLTP, ISG15, CPQ, KRT15, NAGLU, KIF19, PDLIM2, SYNGR1, VSTM4, FCGR1A, KCNE5, CARMIL3, KLF14, CLEC6A, PDE9A, ABCA9, GADD45A, COL25A1, MFAP4, MAMSTR, PCSK5, IFIT1, DTX3L, NECAB1, BMP2, MS4A4A, VIP, SCN7A, SRPX, KCNJ2, MEGF10, MYO7A, TAP1, RFLNB, ADAM33, PDE1C, RTL3, ADAMTS8, RIGI, MAMDC2, STAT1, PLA2G3, HMGCS1, SLC39A12, C1QA, IL33, CXCL9, KLHL24, SLC27A6, CFH, ANKRD35, TMEM205, TLR8, PPEF1, SMPDL3A, EPHA3, CPXM2, MYLK, SORBS2, ISLR, GAMT, IRF9, RNF213, FMO3, PCDHB4, OMD, PYGM, CYBRD1, CPZ, CCPG1, GNA14, EPYC, PCDHA9, CAMK4, SLPI, TMCO4, P2RY13, FAP, KERA, LUM, CYP7B1, NEGR1, FBLN1, TMTC1, IFITM3, SLC16A9, NUGGC, TOR3A, DOC2B, SEMA3D, IFI44, ITGBL1, PGM5, ENHO, NARF, SESN3, CAMSAP3, SLC16A2, P2RX2, PSMB8, KIF13B, NALCN, ARRDC2, SLC67A1, CMYA5, USP18, ASPG, METTL27, MORC1, TGM5, DAPK2, SLCO2B1, ARL11, EPHB1, PTPN20, COL16A1, KLF11, FZD9, PPFIBP2, MAB21L2, BST2, APOD, LY9, ZFR2, PYCR1, KCP, MATN2, TLR3, CYGB, TNR, PNCK, C5AR2, GBP5, GBP2, ZKSCAN4, PARP12, LZTS1, MS4A14, GRINA, SP100, PARP14, ITM2A, PDK1, F13A1, FMO4, TMEM229B, PORCN
Column: ART-75-2148-s005.xlsx-Venn_Diagram_Lists-Unnamed_58

Genes (218): CD79B, MYOCD, SMAD7, IL33R, CTNND2, MYBL2, CD79A, NPNT, SHANK2, SP7, FOXM1, OLR1, SMAD6, IL20RA, SMPD3, CLSPN, EOMES, MZB1, THSD4, CTSW, CNGB1, STC1, ALPL, HEY1, NRCAM, IER3, SLC4A8, DNMT3L, TNN, TMTC2, KCNG1, EME1, GLI1, KCNS3, RAPH1, DNER, CRLF1, RASSF6, INKA2, RAB39B, PRC1, ASPRV1, HHIP, ONECUT2, ARHGAP11A, ANGPTL2, RND1, SACS, COLEC10, HOXC13, PNMA2, GJA4, TSLP, SELP, CXCL5, GDF15, ESPL1, CAV1, MICALL1, IL31RA, UBE2C, DUSP1, SYT14, SOX7, CD2, PLXNC1, DUSP9, TUBA8, CDSN, CHST1, TNK2, MYO18B, CRIM1, PLA2G4F, COBLL1, POP1, WNT11, RBM38, IL22, LHFPL4, PTPRN, PTCH1, RGS4, GRPR, VGF, KIF18B, ADGRG1, LURAP1L, POLQ, CDC20, MAFF, PXYLP1, INHBB, RGS16, CHST8, PARM1, FOSL1, EVA1A, MUC13, CCN2, FILIP1L, AREG, SLC9A2, TIMP1, DUSP8, CIT, KCNK10, TRIM36, ASIC3, GDNF, RCC1, SLCO2A1, BAALC, PRR9, PPP1R16B, CYP26B1, SYT13, DUSP2, ADRB3, NQO1, CAVIN2, FGFR3, STEAP1, LEF1, AURKA, CYP1A1, ABHD15, DIAPH3, PEG10, CEP55, ATP2B4, PANX3, GIMAP4, PHLDA1, SMAD9, CASP14, ANLN, RRM2, SSTR2, HERC3, SLC6A17, PIDD1, DDIAS, IL11, HEY2, IL1B, KCNH1, IKZF2, CCNF, IL19, PTX3, JUNB, E2F7, EDN1, ESD, S100A3, CNN1, DRAXIN, GRIK3, LRP2, CD44, ANKK1, ERRFI1, SULT4A1, EGR4, GRIN3A, DUSP14, PCOLCE2, CFAP69, NTF3, CENPF, MYBL1, ROBO3, NDC1, ATOH8, EFNA3, SLC13A5, CXCL1, ACSBG1, CXCL2, CDH22, RASL11A, NAV2, PRSS22, PFAS, DYRK3, AUNIP, GTSE1, MYH3, FABP7, PRG4, SBSN, CD19, NDST3, WNT4, CCBE1, PLAUR, ORC1, SLCO5A1, FMN2, PRR11, TIMP3, LAMB3, GZMM, DLK2, ADAT1, RET, DLX2, POLR3G, BMPR1B, GABRG3, KCNK12, CCN1, TCF7, AVIL, UNC5B, CHN1, RARRES1
Column: ART-75-2148-s005.xlsx-Venn_Diagram_Lists-Unnamed_60

Genes (53): RASGRP3, LGR6, RIPK2, GJB3, COCH, FAM181B, PCDH20, CHRNA1, EREG, ELOVL7, PKP1, CXCR6, GREM2, NOG, DYNAP, GJB4, LAMC3, LEPR, PPBP, SFN, AHRR, MFAP3L, CDH6, NOTUM, HMGA2, ANO1, NGF, ALDH1A3, INHBA, PCP4L1, RGS17, SERPINB2, PTGS2, HMGA1, TNFRSF11B, WNT2, NRIP3, LRATD1, SERPINE1, SLCO4A1, ITGB6, KCNF1, SLC6A15, HBEGF, LRRC4C, ABLIM3, SEMA4F, ENPP1, FGD3, RBFOX1, FIBCD1, OLFM2, RTN4RL1
Column: ART-75-2148-s005.xlsx-Venn_Diagram_Lists-Unnamed_62

Genes (25): CD207, RAP1GAP2, KLRG2, NIPAL1, SLC20A1, ARHGAP36, TSPAN2, GPRC5A, NPTX1, LRRC8D, ANKRD1, CRCT1, C5AR1, NES, DIO2, TINAGL1, PKP2, NIPAL4, CMKLR2, SEMA7A, LINGO2, MCF2L, ANXA8, SCN3A, ZDHHC2
Column: ART-75-2148-s005.xlsx-Venn_Diagram_Lists-Unnamed_64

Genes (262): RRM2, MAFF, AHRR, KCNF1, CD79A, SLCO5A1, CCN2, WNT2, GLI1, SMPD3, BMPR1B, PCDH20, CCBE1, KCNK10, DDIAS, AUNIP, FIBCD1, KCNS3, EOMES, DUSP8, PNMA2, LGR6, ALPL, ADRB3, RARRES1, RET, SP7, FOXM1, SLCO2A1, DUSP14, GRPR, MYBL1, SOX7, GJB4, SHANK2, HEY1, HOXC13, IL33R, STC1, PTCH1, EDN1, TUBA8, PEG10, CD19, IL31RA, CEP55, GREM2, TCF7, ACSBG1, HEY2, AURKA, CHN1, PTX3, GTSE1, MUC13, EFNA3, SLC13A5, TNK2, TRIM36, FAM181B, RASL11A, INHBB, PLAUR, UNC5B, LRP2, NOG, LURAP1L, MYH3, CTNND2, DRAXIN, WNT4, CD79B, SMAD6, SLC6A15, SLC6A17, CAVIN2, CLSPN, NDST3, GJB3, DNER, WNT11, EVA1A, SYT14, IER3, RCC1, AVIL, FMN2, CYP1A1, IL22, ANO1, NPNT, RBFOX1, ESD, KIF18B, AREG, NDC1, ANLN, RASGRP3, GIMAP4, HMGA2, SLCO4A1, NAV2, SBSN, LHFPL4, CXCL1, NOTUM, DYNAP, FGFR3, CRIM1, PIDD1, KCNH1, PRR9, GZMM, PRSS22, ASPRV1, RASSF6, OLFM2, MYOCD, RGS17, FABP7, ESPL1, PCOLCE2, MYO18B, CDSN, PFAS, TIMP3, RND1, CNGB1, SACS, ATP2B4, IL19, CNN1, ROBO3, CAV1, SMAD7, SERPINE1, CHST1, IL11, PPBP, CDH6, OLR1, BAALC, PRG4, DIAPH3, VGF, NRIP3, GRIK3, ITGB6, ALDH1A3, COBLL1, ERRFI1, HBEGF, INHBA, PLXNC1, DUSP1, POLR3G, SSTR2, CFAP69, IKZF2, CXCL2, PPP1R16B, POP1, DNMT3L, DLK2, JUNB, CHRNA1, ADAT1, MZB1, TNN, CYP26B1, TIMP1, CCNF, NQO1, LAMC3, GDNF, PARM1, FILIP1L, PRC1, CXCL5, INKA2, HHIP, EREG, SULT4A1, CENPF, SLC4A8, ELOVL7, RIPK2, CCN1, RTN4RL1, KCNG1, SERPINB2, ABLIM3, ASIC3, ANGPTL2, CD2, RBM38, MYBL2, PRR11, LRATD1, MICALL1, PLA2G4F, FGD3, GDF15, UBE2C, ONECUT2, CD44, NTF3, GABRG3, SELP, LAMB3, PHLDA1, IL20RA, HMGA1, ATOH8, ORC1, CTSW, EME1, RAB39B, RGS4, TSLP, CDC20, CIT, ANKK1, EGR4, ADGRG1, PCP4L1, NGF, KCNK12, CDH22, FOSL1, STEAP1, RAPH1, E2F7, LRRC4C, ARHGAP11A, GRIN3A, DUSP2, THSD4, DUSP9, SLC9A2, HERC3, TMTC2, ABHD15, CHST8, SMAD9, COLEC10, POLQ, TNFRSF11B, RGS16, DLX2, SYT13, LEF1, GJA4, DYRK3, MFAP3L, PXYLP1, IL1B, PANX3, SEMA4F, NRCAM, S100A3, CASP14
Column: ART-75-2148-s005.xlsx-Venn_Diagram_Lists-Unnamed_70

Genes (9): CXCR6, ENPP1, LEPR, PKP1, SFN, PTGS2, COCH, PTPRN, CRLF1
Column: ART-75-2148-s005.xlsx-Venn_Diagram_Lists-Unnamed_72

Genes (37): KCNJ15, MYH11, MASP1, KLC3, CRCT1, CLEC5A, MSX2, SERINC2, ANKRD1, FGFBP3, SEMA3E, LIPG, TEAD4, AQP5, IL18RAP, ERFE, LRRC8D, AMPH, RAB3B, PILRA, PRRG4, CD274, GLIPR1, LTBP1, PRKG2, NIPAL1, PKP2, SLC20A1, SPP1, PDGFC, KCNK2, GJB2, PLAG1, GPR183, ITGAL, KIT, GPRC5A
Column: ART-75-2148-s005.xlsx-Venn_Diagram_Lists-Unnamed_74

Genes (10): SLAMF9, CYBB, CLEC4E, IFI44, GPR84, MX1, SPON1, CX3CR1, VIP, SLCO2B1
Column: ART-75-2148-s005.xlsx-Venn_Diagram_Lists-Unnamed_76

Genes (734): MME, HK3, CPQ, BEND5, KCP, ITM2A, ITGA2, HID1, SCN7A, SCARA5, IFITM3, SLC6A2, FMO4, RAPSN, PCDHA9, SLC35F1, HPGD, PHYHIP, IRGM, TRIM63, CADPS2, RFLNB, SHISA3, DDO, ACOT1, PIWIL4, NRGN, MSMO1, HOPX, SLC1A3, PGM5, CYB561, DCST2, CD38, TMEM205, ADAM33, NID2, NOX4, PDE1C, ZC3HAV1, FGF1, DMPK, F13A1, APOE, SLC5A7, CPB1, SPOCK2, ADAMTS2, KCNB1, ECM2, IFITM1, KRT15, A4GALT, CILP2, WFDC2, RSPO2, ATP8A1, CSAD, TAP1, ADH1A, EDAR, TRIM5, CYGB, PTN, AGTR2, HACL1, LIX1, EVPL, PLSCR4, PNCK, EPM2A, TTC22, GRIK1, PARP9, SPATS2L, LGR5, PVALB, DAPK2, PSMB10, GPR146, GDF10, NCALD, MMP13, NEGR1, IRF7, XPNPEP2, ADGRL3, LRRN4CL, CLDN2, FAP, YPEL2, HTRA3, BFSP1, RARRES2, TGM5, POSTN, DPYD, DCLK3, ENPP5, TNMD, LZTS1, LGALS9, GLT8D2, CYS1, CMYA5, MEGF6, PIK3CG, DNAH1, ABCC6, ATP12A, RNF213, ADAMTS16, ABAT, FMO3, SPHK1, ITIH5, NCAM2, MS4A14, ITGB3, IL18, IFI35, DNM3, TMEM191C, P2RX2, PHACTR1, BMP15, EPYC, GALR2, CCPG1, SLC11A1, XAF1, RBP1, ARSG, MFAP2, MDK, TM7SF2, PMP22, DLG2, C2, MLKL, ALDH3B1, KNG1, PARP12, CTSO, AGRN, CILP, SEMA3D, ERAP1, TACR1, OTOR, MTUS1, CARMIL3, ARRDC2, SYNM, RXRG, PODXL2, SLC40A1, THRSP, CTNNA2, ZFR2, RIGI, FXYD6, THSD7B, SELENBP1, GAMT, GBP3, TOX, FCGR1A, NELL1, AMIGO2, TMEM229B, TLCD4, ISG15, SLC26A7, UBA7, WNT16, NTRK2, VSTM2A, IGFBP3, PYROXD2, P2RX5, FDFT1, RTP4, RASGRF1, ZBP1, GPR34, SLFN5, CRABP1, MEOX2, TMEM178A, APPL2, GRIN1, LDB2, IGFBP4, CHRM2, SLC39A12, SIGLEC1, DDX60, PDE7B, NUGGC, TULP1, TNR, AGTR1, FMO1, ENTPD1, BMP4, KISS1R, SMARCA1, ITGBL1, PPP1R3B, TLR8, CHRNA7, UBE2L6, ARL11, ROBO2, CAMK4, KCNS1, COL1A2, GASK1A, SCUBE2, P2RX6, COL28A1, TLR2, PDLIM3, PCDHB7, GABRA1, GULP1, EEPD1, CD34, CLEC1A, TLR7, MORC1, ASPA, GNA14, YPEL1, GPM6B, LGALS3BP, FAM180A, FXYD1, ENTPD3, CHL1, SEMA5A, AQP1, MMP9, SERPIND1, PCSK9, CPXM2, PLA2G5, SLC67A1, C3AR1, KLF11, FBN2, CPN2, WFDC1, SCRN1, CYB5R2, OMD, LPIN1, PHYH, COL26A1, NRBP2, PCDHB4, ENTPD2, PALMD, PTCHD1, MEST, GBP7, TCP11L2, MRC1, CALML4, NPAS2, SERPING1, TENM4, TCEA3, NAPRT, VSTM4, CST3, CLDN1, GPRASP2, SELENOP, RSAD2, LMCD1, MAMDC2, CLEC11A, APOL6, P2RY13, BST2, CHADL, KLF14, LUM, SGSM2, STAB1, SESN3, FHOD3, ISG20, AGT, C1QTNF1, KCNJ8, PRLR, KCNG4, RAPGEF5, PCED1B, KERA, MPEG1, GPHA2, PARP14, KCNE4, SP110, IFIT1, ANKRD35, GAS6, ALDOC, PLXDC1, C1QTNF7, SEPTIN4, CD33, SLC16A2, PLB1, EIF2AK2, GAS7, CFH, ACSS3, CERKL, ANO4, ANGPT1, SCG2, PTPRB, GPX3, LMTK1, SLC27A6, CDK15, SPRN, PCBD1, MEGF10, KIF9, TOR3A, TMEM86A, ABCC9, MYO7A, NMI, RNASEL, PPARGC1A, COL15A1, ATP6V0D2, CHRDL1, PPFIBP2, FCGR2B, SERPINB9, LHFPL1, TMEM204, EGFL6, AOC3, TSPAN8, SRPX, NREP, PLIN4, RIN2, ADAMTS18, DBP, PIK3AP1, TMEM44, PYCR1, TEK, CXCL10, HFE, LY6E, ALDH1L1, GALNT9, IL18BP, RNF112, ISLR, HERC6, ARFGEF3, COL16A1, PER3, C1QC, ITM2B, ASPG, THBS2, XKR4, NAMPT, CD180, OOEP, DCN, CAPN6, PLEKHA4, TBXAS1, PTGER3, FUCA2, LMO4, APOD, TINAG, ENPEP, GFRA2, CD200, SSC5D, COL8A2, SLC7A2, TRIM25, PDLIM2, NAGLU, CARTPT, KCNE5, CCL8, PENK, CNTNAP2, DIPK1C, GBP2, HCFC1R1, ACP5, CMBL, UTP14C, KCNT1, CHODL, ACE, ZKSCAN4, LGI2, NFASC, CPXM1, ADAR, TRIM21, IFIT2, SBSPON, SMIM1, PTPN20, DPP7, PCDHB9, MYO5C, CALHM6, CHN2, CLXN, CALN1, ASPN, RTL3, BTK, IL33, COL14A1, CD93, CREB3L3, C1QB, MAB21L2, SAMD9L, COL9A2, USP18, GRN, ADHFE1, SYNGR4, C1QTNF4, MATN2, MACROD1, PI15, OPLAH, SFRP1, C5AR2, SYNGR1, NAGA, DMP1, PLAC1, EMID1, MANSC1, CAMK1G, GSTT2, APOBEC1, MATN4, IP6K3, FBLN1, TMCO4, CXCL12, BMF, CIART, BNIP3, MYLIP, PDK1, CMPK2, SLC9A9, KLF15, APOF, HOGA1, BACE2, FGF14, CDKN1C, GBP6, IFIH1, GSTT1, PCDHB8, ACKR4, PCSK5, MFAP4, ANGPTL1, YPEL3, IGF1, NLRC5, PLS1, PCDHB5, PYGM, UCMA, ALOX5, CPZ, SLC16A14, SORL1, PAQR6, ACCS, FREM1, CD163, LNX1, CAMK2A, CCR5, MYO1E, SHANK1, AQP2, SLC25A35, GRINA, GALNT15, RNF144A, CNTN3, STEAP4, GPR88, RASSF4, PDP1, SHISA2, ADGRE1, PDZRN4, EPHA5, TRIM29, FABP5, RAD51AP2, PAMR1, PLA2G3, KIF19, GSC, TMEM106A, DTX3L, MGP, VWA3B, CYP7B1, SMOC2, ENHO, BSN, MISP, CYBRD1, SLC16A9, MS4A7, FGFR4, HTRA1, SMPDL3B, ADAMTS17, CCDC85A, C1QTNF3, BMP2, TMEM252, COL9A3, PLTP, CRISPLD1, CXCL9, HVCN1, CDH8, DOC2B, STAT2, CLU, ADAM23, OAS2, FABP3, PCDHGA6, SCML4, CDHR3, SLC16A4, GUCA1A, COXFA4L2, PDE9A, GRM7, WDR27, OGN, MYH15, C4B, AGMO, CBLN2, METTL27, SMPDL3A, IFIT3, FBXL22, PLSCR2, CASP12, FBXO36, KANK4, MAMSTR, NECAB1, REPS2, CRABP2, NFE2, LBP, SPARCL1, C3, CCDC3, MMP3, PRSS35, P2RY12, GADD45A, FAM43A, TNFSF10, MST1R, LPL, RASL11B, ITGB4, HSF4, CCDC42, MIA, FKBP7, SP100, PLEKHA6, KIF13B, PLPPR3, EXOC3L2, CNGB3, MUSK, FZD9, OLFM3, HMCN1, OAS3, CD68, TREM2, PODN, PORCN, LY9, CLEC6A, TIPE3, MXRA8, OASL, SLPI, MOCOS, HPGDS, CD84, EPHA3, FMO5, COL3A1, BHLHE41, SLC25A23, TAPBP, FRMPD1, GAL3ST1, WFIKKN2, PPEF1, ACOD1, FGF21, ITGA8, GGT5, KCNK13, HLF, B2M, TEX12, COL25A1, SORBS2, CP, ITGA10, CTSK, GPRC5C, RAB3IL1, CREBRF, TFR2, CAMSAP3, PGAM2, RALYL, IL17RD, SLC2A4, OSR2, INSIG1, PLD5, IRF9, WFDC12, PYCARD, NARF, ABCA9, SFRP2, ART3, TMIGD3, DPT, COL11A1, PSMB8, OLFML3, COLQ, MAFB, GBGT1, KLHL24, ADAMTS15, REC8, OLFML1, MLANA, RBPJL, STAT1, KCNJ2, TRIL, IRX1, HSD11B1, CTSF, SEMA3B, ECSCR, AASS, MS4A4A, MYLK, TPMT, LGI3, GBP5, G0S2, KLHL13, EPHB1, PTGDR, SUSD2, PROM1, AOAH, CLEC14A, FNDC1, HMGCS1, IGFALS, HR, RETREG1, ALDH1A1, ENPP2, IZUMO4, ABI3BP, NALCN, RSPO3, DHX58, TLR3, PDGFRL, PARP10, C1QA, EFNB3, ADAMTS8, STARD4, IFITM10, CHRD, FCGRT, VSNL1, TMTC1, HMGCS2
Column: ART-75-2148-s005.xlsx-Venn_Diagram_Lists-Unnamed_78

Genes (354): TTC9, ZFP36, SATB2, CXCR4, CHD7, JUNB, PPBP, NQO1, IL2RG, LY6D, PRC1, CDCA2, CNGB1, FOSL1, TRIM7, INHBB, H2AC8, DYNAP, MELK, IL6, IQGAP3, PTGS2, CKAP2, SKA3, OLR1, MYH3, IL1RN, ANKLE1, IER2, CXCL2, DDIAS, CEP55, GJB3, LGR6, DLGAP5, CD7, PCOLCE2, SLC5A5, ARHGEF39, RGS17, IL18RAP, INHBA, KIF2C, DUSP1, PPFIA3, TREML4, LOXL4, HSPA1B, JAKMIP2, TAGAP, TMEM132C, TUBA8, MCM5, ANLN, CENPA, ARTN, CACNG8, DEPDC1B, CENPF, EHF, UBE2C, CFAP69, NGF, BRIP1, CD79A, SYK, KIF15, STEAP1, VDR, SFN, PRG4, KIF18B, FGR, ATF3, CD244, E2F8, RAB11FIP1, CD8A, FOS, LIPG, KNTC1, IKZF3, TNFRSF11B, CX3CR1, FIGNL1, TNFSF9, TNF, NAV2, CDCA8, SEMA3E, GJB4, PKMYT1, HAS2, LIG1, HRH1, SLIT1, RANGAP1, MNS1, LRR1, IRF4, TNIP3, CXCL5, LRRC8E, STIL, GIMAP1, PARPBP, CHST1, PRR11, PTPRN, PRDM1, CROCC2, CD44, TICRR, NCAPG, OSM, CCR1, HHIP, NEK2, TRIM36, CXCL1, KLF8, GRK3, PLK1, PRKG2, ZBTB40, SLC6A17, SERPINE1, IER3, BARD1, RAD54B, PILRA, NRIP3, FANCB, LTB, COCH, PIDD1, EGR1, GPR18, COLEC10, ECT2, CENPE, MEFV, PNMA2, IL33R, ERCC6L, GJB5, KNSTRN, TNFRSF13C, CDC25C, PCDH11X, KIT, PHLDA1, KIF14, TNFAIP3, ICOSLG, INKA2, MYBL1, POLE, SULT4A1, MYBL2, PCP4L1, ASF1B, DLK2, TIMP1, VGF, CHN1, CCNF, SPP1, KCNA3, GREM1, SMC2, ASPM, RGS16, PBK, LEPR, PIM1, HIRIP3, KIF20B, CENPI, CDC7, ITGAL, SPAG5, TMEM132E, LAMC3, GTSE1, DNPH1, NDC80, MCM10, EVA1A, PARVG, AURKA, BCAT1, SLCO2A1, HELLS, PIMREG, NOTUM, MCTP2, TSPAN33, DBF4, LTBP1, AUNIP, BIRC5, SOX7, CCNB1, WNT2, CDCA5, ST8SIA1, SLC20A1, ESPL1, DIAPH3, CCRL2, E2F7, FOXM1, CASP14, XKR5, CAV2, CCN1, ENPP1, MARCHF1, SNX20, CDC45, ACAN, STBD1, KIF22, GEN1, SLC35G2, SERPINB2, DUSP9, CAV1, XRCC2, SCD, COL2A1, SACK1D, MMS22L, RACGAP1, NDC1, TPX2, BAALC, TMEM88, THSD4, CRCT1, NDST3, CDSN, RAD51, SBSN, DNA2, IL22RA2, MKI67, NCAPH, CTLA4, CCNA2, KNL1, PTAFR, SOSTDC1, CHTF18, WDHD1, SPDL1, KLRD1, TROAP, KIF4A, BUB1, H1-1, NCAPG2, LRP8, ALG8, UHRF1, HASPIN, SFTPA1, KIF5C, INCENP, CHAF1A, FCMR, FMN2, SHANK2, POU2AF1, ADGRG5, KCNQ5, EXO1, KIF20A, LAMA1, FOSB, TACC3, CCR6, SPNS3, MS4A1, CTRC, DCSTAMP, FFAR2, CD79B, NFKBIZ, KIF23, TK1, ARHGAP11A, PLA2G2D, SCIMP, AREG, CDC20, CNN1, CIT, PKP1, H1-5, ORC1, RAD54L, GDNF, NUF2, CDCA3, NFKBID, CKAP2L, CHEK1, H1-4, CXCR6, POP1, PLAUR, PLXNC1, SEMA4F, SLC4A8, PLA2G4F, CXCL14, NOD2, KIF11, RRM2, SGO1, MTFR2, SKA1, FANCD2, SHCBP1, TTK, NR1I4, SAPCD2, SPC24, CXADR, HMMR, ST8SIA6, OIP5, HSPA1A, POLQ, ARL5C, CDC6, EME1, BMP7, PIF1, ZWILCH, GADD45G, STYK1, DEPDC1, CCNB2, BUB1B, AURKB, CSRNP1, AVIL, DUSP5, ASIC3, CRLF1, SLCO5A1
Column: ART-75-2148-s005.xlsx-Venn_Diagram_Lists-Unnamed_80

Genes (126): COL24A1, ROR1, PCSK9, CHL1, TM7SF2, PARP14, COL3A1, APLN, PDE11A, TMTC1, FZD4, BMP3, SESN3, MGST1, PTGDR, AGTR2, HP, RASSF4, NUGGC, SCN7A, CYP7B1, STAT1, MMP3, KLF15, NFASC, IFITM1, PRR16, ZFP14, PLSCR2, TBX4, KCTD14, RIPOR3, TRIM25, NARF, PPP1R3B, FNDC1, CLEC14A, SP100, BMX, EFCAB7, MMP13, SLC27A6, CMPK2, DHX58, MST1R, NID2, DLG2, COL28A1, FHOD3, ABCA9, MAMSTR, SHISA2, PARP10, HPGD, FZD9, GULP1, RSAD2, CCDC3, MUSK, PPP1R3C, PI16, TMEM26, UBA7, MAFB, ITM2A, BMP2, MYH8, NMI, HOXA1, COL23A1, OPCML, ZBP1, SLC16A2, FBLN1, TNNT1, SFRP1, EFEMP1, ATP1B2, PPARGC1A, EMB, RAB3IL1, PLAC8, SEMA5A, PNMA8B, RTN4RL2, ALPL, RNF144A, TNNT3, NDNF, EEPD1, TRIM21, PTGFR, FOXRED2, OSR2, AGRN, PLEKHG4, AVPR1A, SHANK1, RASL11B, TMEM35A, ALDH1L1, SPARCL1, OLFML3, ACSS3, SEPTIN4, NPAS2, IRX1, GBP7, KERA, CAMK4, MFAP5, NNMT, TIPE3, AOC3, FBN2, ADGRD1, MAB21L2, MEGF6, TOR3A, PCSK5, GGT5, PDGFRA, MYBPC1, LHX8, GAS7, MATN2
Column: ART-75-2148-s005.xlsx-Venn_Diagram_Lists-Unnamed_84

Genes (119): ACOT1, DPT, ENPEP, SEMA3D, TMEM44, RBPJL, LGI2, GSTT1, CP, ANGPTL1, SLC7A2, MATN4, RSPO3, GPX3, CDKN1C, HTRA3, CLU, CMYA5, SHISA3, MYLK, PI15, EPYC, CPXM2, MMP9, LGR5, CXCL12, SLPI, GDF10, ENTPD2, FMO1, LBP, MAOB, SCARA5, CAPN6, FXYD1, POSTN, TMEM178A, IGFBP3, SLC9A9, BEND5, OLFML1, ENTPD3, CFH, TSPAN8, NTRK2, CHODL, ADAMTS15, FXYD6, WNT16, EMID1, PTGER3, AGTR1, ART3, BMP15, ADAMTS2, COL26A1, MME, HOXD9, MFAP2, TENM4, GASK1A, KCNJ8, APOE, ATP12A, ANGPT1, SLC1A3, KCNE4, XPNPEP2, OTOR, COL14A1, KCP, LDB2, C1QTNF3, P2RX6, SERPING1, CPZ, C1QTNF7, LPL, GRIK1, GALNT9, CPXM1, TEK, SELENOP, F13A1, BMF, VSTM2A, C2, ABCC9, CLEC11A, SCG2, CHRDL1, SYNM, ITGBL1, EGFL6, C4B, ITIH5, MDK, NCAM2, G0S2, COL9A2, NREP, COXFA4L2, ACE, CTNNA2, OPLAH, TMEM252, PENK, STEAP4, SUSD2, C3, OGN, ALDOC, MEOX2, FAM43A, YPEL1, PGM5, ABI3BP, REPS2, MEGF10
Column: ART-75-2148-s005.xlsx-Venn_Diagram_Lists-Unnamed_86

Genes (353): SCML4, RASGRF1, FBLN7, MRC1, COL13A1, VKORC1, ATP8A1, FAM167A, RXRG, MYO5C, CARMIL3, CD200, SPTBN5, TAFA2, PDZRN4, CNTFR, ZFR2, BACE2, GPHA2, SERPIND1, CRISPLD1, NELL1, SMPDL3A, CLXN, AOAH, RAPSN, GPM6B, TCP11L2, FAP, FBXO40, SPACA1, MPST, CLEC4D, ACP5, MANSC1, PTPRR, ENHO, KLHL24, PTX4, FCGRT, FGF1, TRIL, ECM2, TCN2, DEPTOR, C1QTNF2, CNTN3, GALR2, FABP3, TNMD, CYGB, ADAMTS16, TINAG, LUM, RNF112, ALDH1A2, HEBP1, TSPAN7, ASPA, IGFALS, ADD2, RAB27A, ELN, HLF, GABRA1, MMP27, PODXL2, SUGCT, IL17D, ALOXE3, HK3, CPQ, IL18, KRT222, CRABP1, PCDHB9, ADHFE1, DOK2, KCNB1, HSD11B1, CLDN1, ARFGEF3, ARHGAP20, TLR7, SLC39A12, TMEM86A, MS4A7, CLSTN2, EPHB1, ADRA1A, LVRN, DMPK, ENPP5, MIA, CST3, LHFPL1, SEMA3B, COL15A1, CALML4, ADAMTS17, APBA2, GSTO2, RNASEL, ADRA2C, GSTT2, PLTP, YPEL3, NTNG1, CD93, TLR8, PODN, RGSL1, PLB1, LMTK1, CDK15, EDNRB, FGF14, PTPN20, DPYD, RAD51AP2, PVALB, OIT3, ANGPTL4, TAFA5, LRRN4CL, AKNAD1, ACKR4, P2RY12, PRTN3, TMEM42, CILP, FNDC5, FHIT, TLCD4, ADGRE1, SLC35F1, ARL11, CLEC3B, AGT, SSC5D, C2CD4A, CDH19, SYT9, LGI4, NRXN1, GPR146, NALCN, EVPL, AGMO, MTUS1, CAPN3, CILP2, ADAMTS8, COL9A3, FMO4, CBLN2, HSPB2, PDE9A, ISLR2, SORBS2, ACCS, MFAP4, CD34, C1QB, HOGA1, IGF1, TMEM202, HEYL, CYS1, NR3C2, EFNB3, IZUMO4, CDH4, HR, PRRG3, DCN, NAGLU, THSD7B, PDK1, NRGN, PAMR1, AMIGO2, POU6F1, GARIN5A, WFDC1, RARRES2, TULP1, KLF14, SCUBE2, SLFN5, PTN, NPTX1, LRRTM1, MAMDC2, COLQ, ROBO2, DIO2, KCNE5, B2M, TMIGD3, SLC16A14, NEGR1, APOD, GBP6, FUCA2, CCL8, SLC16A4, PLVAP, BDH2, GLT8D2, IP6K3, EXOC3L4, PCBD1, CPB1, TSPAN32, IBSP, STAB1, IGFBP4, GAS6, BCKDHA, DNAH1, STAB2, LIMCH1, CREB3L3, TREM2, FKBP7, SIGLEC1, CDH26, CACNB4, CD38, PDGFRL, EDAR, RSPO2, VSTM4, P2RY13, CD68, HDAC11, CTSF, MACROD1, SMPDL3B, HOXA2, TCEA3, SPEF2, PCDHB11, PF4, CD180, ANKRD35, SMOC2, PLXDC1, HFE, TIMP4, ISLR, SFRP2, NPL, RTN2, CMBL, TSACC, ATP6V0D2, CHRM2, HCFC1R1, CYB561, DIPK1C, SLITRK1, ARHGEF37, UNC93A, KCNQ4, DBP, SOHLH2, SELENBP1, BFSP1, HPGDS, PRSS35, ECSCR, NOX4, TRIM63, PAQR6, ACP3, C8G, FMO5, GFRA1, TLL1, FREM1, SLC67A1, ADH1A, B3GAT1, HVCN1, SLC47A1, KY, WFDC2, COX4I2, ARSG, WSCD2, CCDC17, HMGCS2, NECAB2, SH3BGR, PROKR1, UCMA, KCNT1, CAMK1G, PTGDS, LRRC4, GXYLT2, APPL2, CD84, PLPPR3, GFRA2, PDGFD, LY6H, RFLNB, RAMP1, PINK1, COMP, NETO2, SFRP4, POPDC3, MLANA, ALDH3A1, MAL2, VSNL1, CYBRD1, PLA2G5, DMP1, C1QC, PTPRB, PNCK, KCNS1, CALN1, EPHX2, CYB5R2, SLC36A2, SYNGR1, ASPN, C1QA, PRLR, PRKN, PYROXD2, NCALD, CARD14, EPM2A, PLD5, MNMIP1, DCHS2, LRRN3, HTRA1, ALDH1A1, FLYWCH2, CNPY2, RALYL, BGLAP, SLC5A7, CARTPT, ANGPT2
Column: ART-75-2148-s005.xlsx-Venn_Diagram_Lists-Unnamed_88

Paper: PMC10952620 (part 3 of 4)
